Paper: PMC8180011
Source: Rummagene, which extracts columns of genes from supplementary tables. Genes are given as human symbols even where the study used another organism, and not in the table's order.

Column: 12940_2021_752_MOESM1_ESM.docx-0-Genes_abbreviation
Caption: which were obtained by Haploview4.2 software. In total, 20 SNPs were selected (Supplementary Table **1**)  Additional file 1: Supplementary Table S1. Information of 20 single nucleotide polymorphisms (SNPs) of 9 genes examined in this study. Supplementary Table S2. Median (P25–P75) concentration of elements with and without folic acid supplementation. Supplementary Table S3. Association between SNP and odds of NTDs with no statistical significance
Genes (7): LRP8, MTHFR, MTRR, RPL30, SECISBP2, SELENOF, SOD2
